Paper: PMC11607458
Gene lists read by software from the paper's tables and supplementary files (Rummagene). Names were converted to human gene symbols, whatever the organism studied; row order is not kept.

Column: 41467_2024_54685_MOESM1_ESM.pdf-3-Specificity
Genes (6): MPO, CD19, GZMK, COL1A1, GZMB, CD4

Column: 41467_2024_54685_MOESM1_ESM.pdf-5-Naive
Genes (8): KLF3, FOXP1, SELL, IL7R, CCR7, TCF7, KLF2, LEF1

Column: 41467_2024_54685_MOESM1_ESM.pdf-5-Effector_memory
Genes (19): KLRG1, SH2D1A, NKG7, CXCR4, HLA-DRA, HLA-DPB1, HLA-DRB5, CST7, CD8B, CD8A, CMC1, CD74, HLA-DPA1, CRTAM, GZMA, HLA-DQA1, HLA-DRB1, GZMK, EOMES

Column: 41467_2024_54685_MOESM1_ESM.pdf-5-Cytotoxicity
Genes (11): PRF1, CST7, GNLY, TNF, FGFBP2, GZMH, IFNG, CX3CR1, FASLG, GZMB, FAS

Column: 41467_2024_54685_MOESM1_ESM.pdf-6-GZMK_CD8_T
Genes (9): CD3D, CD8A, GZMK, CST7, CD8B, CD74, CD3E, CD3G, COTL1

Column: 41467_2024_54685_MOESM1_ESM.pdf-6-GZMB_CD8_T
Genes (8): FCGR3A, CX3CR1, GZMH, GNLY, GZMB, ADGRG1, FGFBP2, CD8A

Column: 41467_2024_54685_MOESM1_ESM.pdf-6-CD4
Genes (9): CCR7, CD44, CD27, IL7R, CD28, GPR183, S100A4, CCR6, CD4

Column: 41467_2024_54685_MOESM1_ESM.pdf-6-Fibroblasts
Genes (7): FN1, MGP, COL1A2, DCN, CXCL12, FBLN1, CPE

Column: 41467_2024_54685_MOESM1_ESM.pdf-6-Epithelial_cells
Genes (7): KRT17, MSMB, KRT19, CAPS, AGR2, TFF3, MUC5AC

Column: 41467_2024_54685_MOESM4_ESM.xlsx-Figure_2h-gene
Genes (331): PSME2, HSPH1, SARAF, HLA-DMA, PXN, PTGER2, ARPC5, ITGAM, PSMB10, RIPOR2, HOPX, HNRNPLL, TPM3, CD27, CLIC3, RGS1, CCR4, CCDC107, LMNA, PRELID1, UCP2, UPP1, LYST, CTSW, CCL4L2, ANXA6, SYNE2, CRIP1, HLA-B, BTG2, ZNF331, TMSB10, TOB1, SSBP4, HLA-DRB1, WDR1, ZYX, PPIB, CALM1, ARPC2, EEIG1, UBE2F, FGR, HCST, PLEKHF1, PDCD4, GSTP1, HNRNPA2B1, RPL21, CALR, VAMP8, ABI3, CD99, FLNA, ARPC1B, SH2D1A, KLF3, SYNE1, PHF20, EFHD2, PTPRCAP, CD3D, PRMT2, ARPC5L, TNFRSF9, SOCS1, JUNB, RGS19, ELF1, FOSB, ARL6IP5, S100A4, UBE2S, MIEN1, NKG7, HLA-DQA1, TC2N, TNFAIP3, TBX21, NHERF1, TLN1, BTG1, RAP1GAP2, DKK3, GNAI2, NCK2, C1orf21, PSMB9, DNAJB1, FCRL6, CD74, RNF19A, PDIA3, TSPYL2, IFITM1, S100A6, HLA-C, SYTL1, PPIA, PPP1R2, SELPLG, MACF1, CISH, TTC38, CLDND1, ZFP36, RASGRP2, TES, IL32, ZNF683, FABP5, CAP1, OSTF1, RASSF1, ITGB1, LY6E, MBP, SEC61G, CXCR4, ITGB7, DOK2, DSTN, ZEB2, PSME1, RHOA, NME2, FOS, CD8A, S100A11, HMGN3, MCL1, DBI, RAC2, CLIC1, VASP, SPN, B2M, FKBP11, CD52, PPP1CA, ARL4C, CAMK4, NR4A2, TNFSF9, CD3G, SERF2, KLRG1, NDUFB7, YPEL5, NDUFA12, HLA-DRA, GNG2, KLF2, CCND3, BHLHE40, CYBA, RORA, YBX1, CHST12, CRTAM, ACTR2, ICOS, WNK1, CSRNP1, S1PR1, CCL4, FNDC3B, SEC61B, DIP2A, SRGN, GNPTAB, CD53, S1PR5, ADGRG1, PAXX, SSBP3, FCGR3A, ANKRD44, LCP1, MT-ND4, CDC42, GPSM3, GZMB, NACA, FMNL1, MYL6, CAST, TPST2, CDC42SE1, ABHD17A, RAB29, ZFP36L2, JUN, CDK2AP2, CXCR6, CX3CR1, CD226, GIMAP7, TGFB1, IL2RG, CD28, PSMA7, HLA-DQB1, SUN2, GZMK, RAP1B, ARRB2, TMA7, SYTL3, PFN1, CISD3, RPS3A, DHRS7, PRF1, JUND, DUSP2, ACTR3, GZMH, IFITM2, CCL3L1, CTSC, CD44, IGF2R, CD247, PTPN4, EML4, PLAC8, CMC1, ITM2C, GZMM, LEPROTL1, RPS4Y1, DDIT4, CD55, MT-ATP8, ADGRE5, LFNG, COTL1, ARPC4, TLE5, FBXW5, HCLS1, ALOX5AP, HSP90B1, SH3BGRL3, MYL12B, CYFIP2, ITGB2, GNB2, KLRD1, TCF7, CD300A, S100A10, PRSS23, SH2D2A, MYBL1, CAPZB, ADD3, GPR183, SH3BP5, S1PR4, EOMES, YWHAQ, CAPNS1, MYL12A, ASCL2, CORO1A, SAT1, TENT5C, TUBB, RGCC, ACTB, ACTG1, P4HB, PIM1, LRRFIP1, KLRB1, DUSP4, RBFOX2, CD8B, HLA-DPA1, MAPK1, EMP3, FGFBP2, TSPAN32, MSN, BIN2, CCR7, CXCR3, LSP1, VAV3, KLRC2, MYO1F, PSMB8, CD7, PPP1R18, XBP1, ZAP70, CFL1, PLEK, TRAT1, ZFP36L1, ARPC3, MYO1G, CELF2, TCF25, SRSF7, SASH3, ADRB2, PLP2, PDCD1, LGALS1, KLF13, PDE4B, TMSB4X, ITM2A, APOO, C12orf75, DUSP1, DIAPH1, TPM4, LAT, TGFBR3, TXNIP, LAIR2, GPR65, NDUFB2, CD63, SPON2, BCL11B, GNLY

Column: 41467_2024_54685_MOESM4_ESM.xlsx-Figure_6g-Unnamed_1; 41467_2024_54685_MOESM4_ESM.xlsx-Figure_6i-Unnamed_1
Genes (8): CXCL1, CXCL6, IL6, CXCL3, NFKBIZ, CXCL8, CXCL2, CSF2

Column: 41467_2024_54685_MOESM4_ESM.xlsx-Figure_6h-Unnamed_1
Genes (7): IL6, CXCL8, CSF2, CXCL2, CXCL1, CXCL6, CXCL3
